Gene lists read by software from the paper's tables and supplementary files (Rummagene). Names were converted to human gene symbols, whatever the organism studied; row order is not kept.

Genes (81): ABCC3, ABCG2, ABRA, ACHE, ACSL1, ACTB, ADAM10, ADAM9, ADCY6, ADIPOR1, ADM, ADORA2A, ADRA2B, AGRP, AGT, AK2, AKAP13, AKAP4, ALB, ALDH2, ALDOA, ALG5, AMHR2, ANTXR1, ANXA2, AOC3, APBA1, APCS, APH1A, APH1B, APLN, APOC2, AQP4, AREG, ARF6, ARHGEF7, ARL11, ARL2BP, ASAH2, ASIC1, ATF3, ATG7, ATP1A1, ATP2A3, ATP2C2, ATP6V1C1, ATP6V1F, ATP7B, AVP, AZGP1, AZI2, B4GALNT1, BACE1, BAD, BAK1, BCAN, BCAP31, BCL2, BCL2L10, BDKRB2, BID, BMP4, BNIP3, BTRC, BYSL, C3AR1, C9, CA3, CABP1, CACNA1B, CACNB2, CALCA, CALCRL, CAMK2A, CAMK4, CAMKK1, CAMKK2, CAMP, CANT1, CAPN2, TLE5
Column: fneur-02-00019.nxml--ABCA2
Caption: or no known biological functions. Only 676 were established genes with well-defined functions (Table **A1**)  Genes whose expressions are significantly altered by blast in the brains of rats exposed to a BOP of 48.9 kPaSTAG3STC1STK38STX1ASUFUSULT1B1SYNJ1SYT1TAAR1TAC1TACC2TAF5LTAPBPTAX1BP1TBCETBX3TCEA1TCIRG1TDGTEAD2TERF1TGFB1TGFB1I1TGM1THTHAP1THBDTHEM4THPOTIAM1TK1TLE4TMOD2TMOD3TNFTNFRSF1ATNNI2TNNT1TNP2TNRTOB2TOP2ATPH1TPM3TPST1TPT1TRADDTRIB3TRIM32TRIM63TRPC3TRPM6TRPM7TRPV1TTNTTRTUBB2CTWIST1UBCUBE2D2UBE2D3UBTFUCHL1UCP2UGCGUSH2AUSP14VNN1VPS4BVTCN1WEE1WNT2XRCC1YBX1ZBTB10ZDHHC2ZHX2ZIC1ZMYNDAY 11ZP2

Genes (81): CASR, CATSPER2, CBR1, CCL2, CCL3, CCL4, CCN1, CCNB2, CCNG1, CCR4, CCR5, CCT6A, CD2, CD2AP, CD320, CD36, CD38, CD3G, CDC25A, CDC25B, CDC42BPB, CDCA2, CDH16, CDH22, CDK10, CDK12, CDK13, CDKN1A, CDKN1B, CDKN1C, CDX2, CEBPE, CELF1, CES1, CFH, CFTR, CGA, CHI3L1, CHMP5, CHRM4, CHRNA10, CIT, CITED2, CKAP5, CLDN11, CLU, CNR1, CNTF, CNTN3, CNTN4, COL16A1, COL2A1, COMT, CORO1B, CREB1, CRTC2, CRY1, CSF3, CSNK1A1, CSNK1G1, CSPG4, CSPG5, CTH, CTNNB1, CTSB, CXCL11, CYB5R4, CYP1A1, CYP2E1, DAB2, DBH, DCC, DCLK1, DDR1, DEAF1, DGAT1, DGAT2, DKC1, DLC1, MICU1, YBX3
Column: fneur-02-00019.nxml--CAPZA3

Genes (78): DNAJA3, DNAJA4, DNAJB4, DNM1L, DNMT3B, DPP4, DPYSL5, DR1, DRD2, DSP, DUSP5, DUSP9, EBF1, ECEL1, ECM1, EDNRA, EGF, EGFR, EGR1, EGR2, EIF4B, ELANE, ENAH, EP400, ERBB2, ESM1, ETS2, ETV6, F12, F2R, F2RL2, F5, FABP7, FADS1, FAIM, FAU, FCGR3A, FGF13, FGF4, FGFR1, FGG, FGL2, FGR, FHIT, FKRP, FLT1, FN1, FOLR1, FOXM1, FSHR, FTH1, FUBP1, FUT4, FXYD5, GABBR1, GALNS, GAP43, GATA1, GATA6, GATAD2A, GFAP, GGCX, GHRL, GLI1, GLIPR1, GLP2R, GNA14, GNAL, GNB2, GNB5, GNG2, GNG4, GNG5, GNRH1, GPC1, GPS1, NOP53, PTGDR2
Column: fneur-02-00019.nxml--DLK1

Genes (80): CXCR2, GRIN1, GRK1, GRM5, GRPR, GSPT1, GUCY1A1, GUSB, GZMA, GZMB, H1-0, H1-6, HAVCR2, HCLS1, HCRT, HES3, HINT1, HIVEP1, HMGA1, HMMR, HNF4A, HOMER1, HOMER2, HOXA5, HOXC6, HP, HPS1, HPSE, HSPA1A, HSPA8, HSPBP1, HTR1B, HTR1D, HTR2A, HTR2B, IBSP, ICAM1, ID2, ID3, IFNG, IGF1R, IGFBP1, IGFBP4, IGHMBP2, IKBKG, IL12RB2, IL13, IL13RA1, IL13RA2, IL18RAP, IL1A, IL1B, IL22RA2, IL4, IMPACT, IMPDH2, INHBB, INSIG2, INSRR, IPPK, IRS1, ITGA1, ITGA2, ITGA4, ITGA5, ITGAL, ITGB2, ITPKB, JAG1, JAM2, KCNA1, KCNA6, KCNC1, KCNC3, KCNH1, KCNJ11, KCNMA1, KCNMB1, KCNN3, KIDINS220
Column: fneur-02-00019.nxml--GPX3

Genes (83): KIF1C, KIF2C, KIT, KLF15, KLF5, KLF6, KMT2A, KNG1, KRT20, LHB, LITAF, LPIN1, LPL, LRPAP1, LRRK2, LTB4R, LTBP1, LYPD3, LZTS1, MAEA, MAL, MAP1B, MAP3K10, MAPK1, MAPK14, MAPK8, MAPK9, MAPRE1, MAT1A, MATK, MATR3, MBL2, MCF2L, MFN2, MGAT2, MLH1, MST1, MSX2, MTA1, MTPN, MXD3, MXI1, MYCL, MYO5A, NAP1L1, NCR3, NDFIP1, NDN, NDRG1, NEFL, NEO1, NEU1, NEU3, NEUROG3, NFIA, NFKBIA, NFKBIB, NGFR, NINJ2, NKX3-1, NLGN3, NMT1, NNT, NOS3, NOVA1, NPDC1, NPEPPS, NPFF, NPR1, NPY, NR1D2, NR1I2, NR2C2, NR2F2, NR4A3, NR5A2, NRTN, NRXN2, NTRK1, NTRK2, NUP98, OMG, RIOX2
Column: fneur-02-00019.nxml--KIF11

Genes (79): ONECUT1, OPRL1, OPRM1, ORC2, OXT, P2RX2, P2RY2, PA2G4, PAH, PAQR3, PARG, PARP1, PARVA, PAX4, PCDHAC2, PCNA, PDCD6IP, PDCL, PDE4B, PDHA2, PDLIM2, PDYN, PDZK1IP1, PELO, PELP1, PEMT, PHGDH, PIK3C3, PIR, PKNOX1, PLA2G4A, PLAT, PLCG1, PLD2, PLEKHF1, PLPP2, PLXNA3, PMCH, PNLIP, POLA1, PON2, POU2F1, POU2F2, POU3F1, PPEF1, PPIL2, PPM1J, PPP1R1B, PPP2R2B, PPP2R3A, PPP2R5B, PRDX5, PRIM1, PRKAB1, PRKACB, PRKCD, PRKCH, PRKCZ, PRLR, PRM1, PRPF19, PRPF8, PSMB2, PSMD2, PSMD9, PTGDS, PTGER4, PTGES, PTGS2, PTHLH, PTK2, PTMS, PTPN2, PTPN3, PTS, QPRT, RABGGTA, RAG1, RALGDS
Column: fneur-02-00019.nxml--OMP

Genes (82): RAP1B, RAPGEF1, RASSF2, RASSF5, RB1, RBM17, RBP3, RCOR2, REG3G, REST, RFX3, RGS10, RGS19, RHOA, RHOH, RIPK2, RLN1, RNF10, RNF14, ROBO4, RPN2, RPS15A, RRM1, RTKN, S100A8, SAA4, SATB1, SBDS, SCAMP2, SCARB1, SCN10A, SCN4B, SCN9A, SCNN1B, SEMA3D, SENP2, SERINC3, SERPINB2, SERPINI1, SFRP2, SFTPC, SGTB, SH3BP5, SHC1, SHH, SHMT1, SIX3, SLC16A2, SLC16A4, SLC17A3, SLC18A2, SLC1A3, SLC22A2, SLC24A3, SLC25A10, SLC25A14, SLC25A27, SLC2A4, SLC34A1, SLC36A2, SLC37A4, SLC40A1, SLC6A3, SLC6A4, SLC6A5, SLC7A2, SLC7A5, SLC8A1, SLC9A1, SMAD3, SMO, SNAPC2, SNCA, SOD3, SP2, SPG7, SPP1, SQSTM1, SREBF2, SRSF2, SST, ST18
Column: fneur-02-00019.nxml--RAMP2

Genes (79): STAG3, STC1, STK38, STX1A, SUFU, SULT1B1, SYNJ1, SYT1, TAAR1, TAC1, TACC2, TAF5L, TAPBP, TAX1BP1, TBCE, TBX3, TCEA1, TCIRG1, TDG, TEAD2, TERF1, TGFB1, TGFB1I1, TGM1, TH, THAP1, THBD, THEM4, THPO, TIAM1, TK1, TLE4, TMOD2, TMOD3, TNF, TNFRSF1A, TNNI2, TNNT1, TNP2, TNR, TOB2, TOP2A, TPH1, TPM3, TPST1, TPT1, TRADD, TRIB3, TRIM32, TRIM63, TRPC3, TRPM6, TRPM7, TRPV1, TTN, TTR, TUBB4B, TWIST1, UBC, UBE2D2, UBE2D3, UBTF, UCHL1, UCP2, UGCG, USH2A, USP14, VNN1, VPS4B, VTCN1, WEE1, WNT2, XRCC1, YBX1, ZBTB10, ZDHHC2, ZHX2, ZIC1, ZP2
Column: fneur-02-00019.nxml--ST3GAL5

Paper: PMC3083909
